Paper: PMC13683331
Gene lists read by software from the paper's tables and supplementary files (Rummagene). Names were converted to human gene symbols, whatever the organism studied; row order is not kept.

Column: 41467_2026_77870_MOESM7_ESM.csv--Unnamed_8
Genes (485): ELK1, HSF1, SCRT1, FOXF2, FOXH1, RUNX2, ASCL1, HES7, HES5, BARX1, ZNF354A, TBX19, PBX2, LHX6, TGIF2LX, VAX1, GCM1, ZNF770, MAFF, RELB, BHLHE23, HOXD11, EMX1, LHX9, NFYA, IRF9, ZKSCAN5, TBX2, FOXE1, NFIB, GRHL2, NFYB, TBX20, HOXD12, E2F7, TP53, SRF, FOXA1, CDX2, NOTO, ZNF184, CEBPB, ZNF189, HMBOX1, MAFA, EHF, MLXIPL, PAX3, EPAS1, NKX6-1, GSX1, RAX, PRDM1, TBX5, FOXG1, MYBL1, E2F3, ZBTB6, NFYC, RXRB, HOXB13, RUNX3, LBX1, CDX1, MSX2, SMAD3, NR3C2, TEAD4, RORA, XBP1, TP63, IRF8, OVOL2, EBF1, ETV3, HOXC4, ZNF454, POU4F3, HOXB7, SOX15, ZFP57, RFX2, NFATC4, ALX3, ZNF317, OTX1, GLI3, TGIF1, TBX4, ZNF143, HOXB3, NEUROG2, FLI1, HOXB6, LMX1A, ZFP14, MTF1, EBF3, ZNF341, SOX13, NR2F2, NR3C1, PROP1, FOXO4, SREBF2, SP9, INSM1, GATA6, CREB3, TP73, EMX2, POU4F2, BSX, GMEB2, ZNF784, HLF, CDX4, FEZF2, FEV, KLF6, SNAI1, POU1F1, NFKB2, LHX5, E2F6, SOX9, HOXC13, ZNF76, SCRT2, ZNF449, TBX18, OLIG3, OTX2, FOXK2, CUX2, ELF3, MEOX2, ZNF707, IKZF2, MYF5, NKX2-8, PATZ1, SOX14, NR4A1, ATF6, POU3F4, DMRT3, MYF6, ZBTB12, ZKSCAN1, SP4, PAX1, THRB, MAFK, ZBTB7C, EOMES, FOS, ZNF667, ZNF524, NR6A1, ZNF175, SMAD5, HOXC8, JUNB, RFX7, ETV1, PBX3, OSR2, SIX2, NR2C2, ZBTB33, HNF1A, ZNF281, HOXD4, ZBTB18, BARX2, GATA2, VSX1, KLF10, ZNF324, BATF3, POU2F1, ZFP42, VEZF1, IRF7, NHLH2, USF1, ETV2, FERD3L, TBX21, GATA5, ZNF148, ONECUT2, ZNF652, ESR2, ETV5, FOXP4, SPDEF, NEUROD1, TBR1, HOXC12, LMX1B, TFAP2A, SNAI2, ELK4, KLF3, MEF2B, KLF15, SATB1, SOX21, MIXL1, JDP2, HOXA3, IRF2, HOXA7, SP8, SP3, ESR1, RORC, MEF2C, MLX, REL, FOXB1, THAP1, NR5A1, SPIC, IKZF1, EGR3, UNCX, EN2, NR4A2, PBX1, HOXB2, IRF5, CEBPG, DMRTA2, FOXO6, DMRTA1, ZNF8, TGIF2, SOX4, FOXP3, BARHL2, TFCP2, THRA, TBX1, RREB1, KLF9, NR1I2, MZF1, POU5F1, ERF, GLIS2, PLAG1, ELF4, TBX15, LBX2, GSC2, HES6, BCL6B, GBX2, MEIS2, ATF4, HOXA6, OVOL1, ZNF354C, MNX1, TBX3, BCL11A, HOXA1, ZBTB24, KLF5, PAX9, SIX1, RFX3, HINFP, FOXD2, HEY2, E2F4, STAT1, HSF2, TEAD1, ISL2, KLF17, HOXC11, GLIS3, DBP, NR2C1, ZBTB17, POU6F1, ISX, MAZ, TFEC, KLF2, TCF4, POU4F1, FOSL2, ARNT2, ZIC1, ZNF213, TEAD3, FOXS1, IRF4, NFIX, HOXC10, GBX1, CREB3L4, PPARG, PROX1, ZNF574, EVX1, TEAD2, PAX8, ZNF274, SP2, SP5, E2F1, OLIG1, HOXB4, NRL, MEIS3, TRPS1, GSC, ATF7, E2F8, HOXB9, TFAP4, PAX6, SMAD2, NKX2-3, MYBL2, ELK3, ETS2, NFE2, ZNF692, ATF2, HOXA4, TWIST1, CREB3L1, SPIB, NFKB1, HIC2, DLX6, ZBTB14, ZNF768, ZBTB32, MSC, RXRG, REST, FOSL1, NR1D2, HOXA2, ZSCAN21, HSF4, NHLH1, NFIL3, TFAP2C, ZNF24, RORB, ZBTB26, NR1D1, TFAP2B, ZIC5, ONECUT1, PITX2, MSX1, ZNF410, TFAP2E, SOX10, MAF, SP1, CREB1, FOXI1, HNF1B, TCF7L2, PHOX2A, ZNF558, ELF2, SNAI3, BATF, GLIS1, POU3F3, TCF7L1, IRF3, BHLHE22, BACH2, HESX1, FOXD1, ZNF263, PPARD, VSX2, FOXL1, NFATC3, ZEB1, MAX, E2F2, HOXD10, CLOCK, MEOX1, HEY1, PKNOX2, HOXA10, SOX18, ZBTB7A, NFIC, PKNOX1, RBPJ, MNT, FOXA3, HOXB8, FIGLA, ZKSCAN3, ZNF35, LIN54, KLF14, GCM2, GRHL1, ELF1, KLF7, NKX2-4, KLF13, TEF, RELA, ETV6, ZSCAN29, NKX2-2, PRDM9, NFIA, MEF2A, MXI1, HOXB1, TFDP1, HAND2, HOXA5, SOX8, MSANTD3, USF2, JUND, ZNF384, KLF11, ZBTB11, NR2F1, BNC2, ZNF669, GSX2, HNF4G, LHX2, PITX3, ZNF382, TBP, ZIC4, PRRX1, MGA, TFEB, MEF2D, OSR1, YY2, EGR4, SOX12, RARA, NR1I3, CTCFL, ZNF416, PLAGL2, FOXC1, ZNF282, CTCF, ATOH7, POU2F2, ZBTB7B, POU3F2, RFX4, BACH1, CEBPE, ZNF93, TFE3, NKX6-2, HIF1A, IRF6, TLX2, ETV4, VAX2, DMRTC2, EVX2, FOXC2
